Paper: PMC10722388
Source: Rummagene, which extracts columns of genes from supplementary tables. Genes are given as human symbols even where the study used another organism, and not in the table's order.

Column: mmc2.xlsx-Neoave_-_Absence_by_KEGG_module-Unnamed_1
Caption: Table S1
Genes (626): CKM DNAH7 GOT1L1 HUWE1 COXFA4L2 ADCY3 FGF17 TUBB4A UGT2B28 PIAS3 DGAT1 GNGT2 MT-ND4 TKTL1 IDH3B ITGAM CCL17 PML TREH B3GAT3 SIRT2 MRPL36 ELK1 EFNA4 BLVRB CYB5R1 IL4 FGF21 SDS CD19 KLK3 ALOX12 PIP4K2C CHMP2A SSR4 THTPA PNPLA2 H3-3A PDE4A RPL26 PRKACB NOTCH3 MYL12B EHD1 SEL1L2 PPP2R1B RPL18 DEFA5 IMPDH1 DEFA3 CYP2J2 PPOX PAX8 PSD4 NUPR1 FUT1 DMP1 COL6A6 GLS GALNTL5 ELANE SAE1 CSNK2B GCSH NFATC4 RDH12 FUT3 CYP2C18 MAP3K10 INMT DNAH14 KIF5A UGT2A2 PNLIPRP3 PDE1B GPX4 FUT2 ALLC MRPL10 PLA2G4C UGT1A7 HLA-G NAGS MAP2K7 PLCB3 SLC6A3 AGAP4 ENOSF1 RB1 BCL3 CCL7 CYP2C9 DCTPP1 HSPA1B IL21 TRIB3 NME1-NME2 EGLN2 CCL16 SETD1A SDHC CYP2B6 SSX1 ITGA10 ARHGEF1 GPX5 GSTM4 SLC27A2 ATG2A OS9 LDLR PIP5KL1 LYL1 B3GNT6 MT-ND6 ALOX15 RPL13A GTF2F1 RAB5B EBP CHIT1 PLA2G2D SSX2 IRF9 LAT HLA-A GADD45A CXCL5 DNM2 LIN37 AGER NR1H2 CARNS1 DLG4 TOMM40L FAU UGT1A10 THEM4 NODAL CDK5 EFNA1 CDKN1C CYP2A6 URAD UGT2B4 SLC2A4 CCL13 CPT1B RPL10 ACSM4 DLL3 IL3 STAT2 CYP11A1 B3GNT3 ITGA5 MT-ND4L CYB5R3 ADH4 H3C12 CCL2 MPO MYL7 ATP5MC1 CCL8 LRTOMT ITGAD TUBA4A UBE2U NECTIN2 IDH3G CXCL6 FTL DEFA1B RDH13 GALNT8 RDH5 RIN1 ATP6V1G2 NNMT RASAL3 ACP5 BCAT2 ARRB2 PLAAT3 COX8C H3C11 LDHC LAMTOR4 ALDH3B1 ADO MCM7 H3C8 OSM TNFSF14 H3C3 GLUD1 PABPC1L2B CDC25C COX4I2 UGT2A1 CEBPE UBE2M IL5 PAFAH1B3 ARHGEF11 CAPZA3 PFKFB1 CS COL1A1 COX7C CCS PNPO IL2 ACTN4 RNF41 CCL24 GSK3A ARF5 WNT10B CDKN2B IQSEC2 IL12A SNF8 DEFA1 UGT2B15 MRPS16 RRAS PC GRHPR UQCR11 CKS1B NECTIN4 EHD2 NDUFB7 IL23R DDIT3 GYS1 IL1A ALDH1B1 AMHR2 FUT5 CRTC2 PPP1R3F ITGB7 NDUFA3 DNAJB1 SAT2 UGT2B11 H3C15 CYP2S1 PABPC1L2A IL24 DHRS4L2 GPAT2 CDKN2A FUS ARG1 SYNGAP1 DNAH6 EGR2 GMPR2 UBXN8 IDO1 MT-CYB ACADVL EPO HDDC3 PKLR AGAP6 HYAL4 GPX6 CTF1 PRDM9 NTF4 ADH1B SETMAR ITGA7 OTC ITGAX TUBA1C FMO2 UGT1A3 HES5 COLGALT1 GPAA1 GSTM1 ITPKC H3C7 CDC25B RASGRP4 UBQLN3 SLC3A2 CYP2W1 SERPINE1 FCER1G PFKM AKT1S1 GNG3 PCK2 RPL36A-HNRNPH2 ASPDH MT-ND5 FLT3LG KEAP1 IL11 PF4 CUL7 COX6A2 CYP27B1 SLC27A1 ELOB CDK4 ALDH1L1 PABPC4L CXCR6 UGT2B7 CLEC4D KMT2B MAPT CYP2C8 UBE2NL TNN PRDM7 AOC1 CCL27 CALM3 NCK1 CXCL11 PEDS1 LIG1 ATP4A FRAT2 LIPE CYP2E1 NUDT16 AGAP2 ICAM1 LDHAL6A COL2A1 ITGAL MT-CO1 COX6C ATF6B TM7SF2 MOGAT3 KLC2 TECR IFNL1 FKRP SREBF1 CBR3 CDIPT RPL41 A3GALT2 HSPBP1 TMEM86B MYL11 DVL2 PGAM2 PDE6A TRIP10 FUT6 IL13 TKTL2 SMC1A DNAH2 ALDH3A1 CALML5 ITGAE H3C14 ALOX15B IL23A CHKB PLA2G5 CXCR3 ATXN2L DHRS4 GLUD2 GPT RAD23A SULT1E1 HLA-F INPP1 LDHAL6B KHK UBE2D4 CXCL3 MT-CO3 ADCY10 LTBR HSD17B6 GRIN2D PRXL2B JAK3 CALML6 CCNB1 DEFA4 MT-ND2 RPS6KB2 GNB2 MYL5 BTG3 NCKAP1L PFN4 RXRB UGT1A8 H3C10 CPT1C DAXX ADH1C CNOT3 ATP2A1 POLA2 PNLIPRP1 PGLS COX6B1 ALDOA PTGIS ERCC2 GGT6 SLC11A2 FCGR1A TGFB1 CACNA1F EXOSC5 CSF2 CXCL1 UGT1A6 EHMT2 B3GALT4 TNF CCL11 UGT2B17 HSPA1A SKIC2 HSD17B8 H3-3B CXCL2 CCL5 H3C1 H3C4 FBXO6 PEDS1-UBE2V1 QPRT GCDH FOXO1 EPOR ALOX12B CYP2C19 HLA-E DNAH11 MT-ATP8 HAMP PLOD3 ADH7 AKR1B1 CCL26 PFN3 DCC IKBKG SLC27A3 CARD14 TNXB BAIAP3 CFL1 CHRM1 BCKDHA FRAT1 SLC7A5 SPHK2 NLRP3 UGT1A5 DGKA SHMT2 LEP EXOSC4 ATP5MC2 CDKN1A VEGFB BAD INHBE PPT2 PFAS RASGRP2 GNGT1 DHDH CBLC PRKACA SNX32 PGK1 ENO3 PYCARD MYH14 SLC25A31 CXCL9 RPL10L NPR1 EFNA3 POC1B-GALNT4 ARAF CYP11B2 ALAS2 NFKBIB CCL19 PNLIP BBC3 HLA-B RGL2 KIR2DL4 MRI1 PKMYT1 IL20 XCL1 CDKN2D MRPL11 CA1 PSMC4 CA3 UBXN1 B4GALNT1 GNG8 AKT2 GUCY2D PPP3R2 PLD3 PABPC5 PSMA8 PIK3C2B GDPD3 SULT2B1 MT-CO2 CDK2 RPL17 SSX2B MT-ATP6 GBA3 COX8A BCL10 RPA4 HLA-C PPP1R3E GLI1 HSPA1L DIAPH1 MEN1 TSLP AGAP9 CCL25 TP53 B4GALT3 GLYAT MT-ND3 MAPK3 TUBB8 GP6 NEU1 ACAP1 HRAS LMAN1L H3C6 RIMKLA ADCY4 HSD17B10 LBP NOS3 IFNL3 COX17 CHMP4A CCL22 LTA CSNK1A1L ACTR1B PCBP1 PPP2R5B RNASEH2C CXCL10 ACTG1 SUV39H1 KMT5C CCL21 TGFA ERBB3 LIPT2 UGT2A3 PRKCSH SFN NOTCH4 UBQLN2 RNASEH2A RYR1 DEFA6 PTEN WAS H3C2 RPS18 CYP11B1 GSTP1 IRAK1 SPR NQO1 PLA2G2F EPN1 CCL1 PHKG2 MVB12A LTB H3C13 CASP1 PLD2 NAGK CXCL16 GLS2 UGT2B10 CYTH2 IFNL2 TFE3 SEPHS2 FMO3 GPAM RNF5 MMP3 DSPP PPP1R12C B4GAT1 MRPL4

Column: mmc2.xlsx-Neoave_-624_nonredundent_list-624_absent_of_3730_genes_in_canary
Caption: Table S1
Genes (624): CASP1 CCL5 TFE3 IL20 IRAK1 PABPC1L2A SLC27A2 PDE4A LYL1 TGFA GRHPR HRAS LIPE PFKFB1 SEPHS2 GLS2 UGT2B4 MT-ND5 PNPLA2 B3GAT3 MYL12B ITGAE EGLN2 PGLS THEM4 RPL10 BCL10 IL24 CYP11B1 BTG3 H3C6 BCAT2 PCK2 FMO2 PFKM CHIT1 PIP5KL1 CEBPE UGT2A2 CCL26 OTC RPS18 ITGA7 TNFSF14 NPR1 LRTOMT HLA-A IDH3G CXCL3 BCKDHA CCL1 CARD14 MT-ND4 ACSM4 DEFA1 ATP6V1G2 ADH1C MPO IDH3B FUT6 THTPA CDKN2D INMT HAMP KLC2 UGT2B11 DGKA PLCB3 MCM7 TNF CDC25B TMEM86B ARAF PEDS1-UBE2V1 NOS3 DHRS4 TRIP10 UGT2A3 MT-ND4L GYS1 GP6 CHKB ERBB3 NAGK FGF21 SMC1A CCL11 IL11 ALOX12 ADO CYB5R1 FTL TP53 SNF8 LDHAL6B RPL41 DDIT3 H3C8 CBLC WAS CBR3 ALOX15 IL23R PLA2G2F UGT2B10 MYL5 RGL2 B3GALT4 PRKACA FCGR1A PNLIPRP1 H3C10 ITGAL RB1 FUT5 MRPS16 PEDS1 CXCL10 HLA-E NLRP3 FMO3 LDLR PPOX LMAN1L IL4 MRI1 PNLIPRP3 B4GALT3 GSK3A KHK CYP2S1 GPAA1 CXCR3 AKR1B1 ALOX12B SFN UGT2A1 KMT5C PCBP1 PSD4 ADCY10 AGAP2 PF4 AMHR2 NDUFA3 ICAM1 CYP2W1 IL21 CYP2C19 MT-ND6 ASPDH SSR4 RPL13A COX17 LTB GNGT2 RYR1 PYCARD ITGA10 ALDOA INHBE SSX2 ACTR1B DEFA4 DLG4 SAE1 EFNA1 B4GAT1 CYP2E1 GPAT2 BCL3 NFKBIB GPX5 LEP HSD17B8 DNAH6 GLYAT RPL26 CYTH2 CTF1 GALNT8 GALNTL5 MYH14 LIG1 IDO1 SSX1 QPRT CA1 PPP2R1B EFNA4 UGT1A8 KEAP1 RNF41 DEFA3 HLA-G NR1H2 MT-ATP6 GUCY2D TREH NOTCH4 TNN NME1-NME2 IL12A SLC27A1 FUT2 CYP2B6 UGT2B7 GPT H3C2 GCSH UGT1A5 ELK1 CCL21 JAK3 RNASEH2A MYL11 EPOR PAX8 PTEN PRKCSH NEU1 PRDM9 H3C4 CALML5 SULT1E1 GLI1 GNGT1 COX8A COX6B1 LAT TKTL1 ATP2A1 TOMM40L PFAS ITPKC GNB2 HYAL4 TGFB1 COX8C UGT2B28 MEN1 GOT1L1 COX7C CSF2 HSD17B6 CHMP4A SDHC RIMKLA CFL1 TM7SF2 OS9 HSD17B10 ATP4A ALAS2 RAB5B CDC25C PC RDH12 SKIC2 GRIN2D IL1A MRPL36 MVB12A SLC25A31 DHRS4L2 CCL24 FRAT1 SEL1L2 DEFA6 FOXO1 GSTM1 IFNL1 HSPA1B H3C14 MOGAT3 CCL7 CALM3 CXCR6 RASGRP4 TUBA1C MT-ATP8 HES5 FUS SLC7A5 MRPL4 DEFA1B KIR2DL4 AGER CXCL6 RPL18 CDIPT ARG1 HLA-B PNPO DEFA5 PTGIS NDUFB7 ARHGEF11 UBE2M SLC27A3 HUWE1 RNF5 H3C15 MT-CO2 FCER1G DIAPH1 MRPL10 CYP2C18 UBXN8 TECR GGT6 LDHC ADH7 COXFA4L2 IRF9 CDKN2B CDK5 MT-CYB DNAH7 UBE2D4 H3C3 MAPT SYNGAP1 ADCY3 ALDH1L1 CCL13 SLC3A2 CKM UGT1A3 GMPR2 GSTM4 PIP4K2C GLUD2 CALML6 CCL8 CSNK1A1L CDKN2A WNT10B KLK3 PABPC1L2B ALLC CYP2C9 FUT1 NQO1 PPP1R12C DSPP UGT1A6 CYB5R3 AKT1S1 MMP3 ITGAX CYP2A6 PLAAT3 CYP2J2 AGAP9 BAD DNAH2 ENO3 GSTP1 PLA2G2D H3C1 PIK3C2B CDKN1A TUBB8 SIRT2 COX4I2 PML PDE1B GDPD3 COL2A1 CXCL1 ITGA5 PKMYT1 ACADVL PIAS3 SETD1A MT-ND3 ELOB PPP3R2 TUBA4A DCC KMT2B CCL22 EBP BLVRB SREBF1 NAGS NUPR1 MAPK3 CDK4 CLEC4D ACTG1 DHDH IQSEC2 XCL1 ITGAM CNOT3 EXOSC5 CXCL11 ALDH3A1 PLOD3 COX6A2 HLA-C TRIB3 SLC11A2 SAT2 CPT1B MAP2K7 PLD2 IKBKG MAP3K10 RXRB UGT2B15 OSM RPS6KB2 URAD CCL2 CCL27 UGT2B17 RASAL3 UBQLN3 PGK1 CCL17 EHMT2 AOC1 NOTCH3 SULT2B1 KIF5A PLD3 CDKN1C NODAL H3C12 DVL2 CACNA1F AGAP4 FRAT2 LIPT2 COL1A1 SHMT2 UBE2U EXOSC4 GCDH UGT1A7 RNASEH2C HSPBP1 FBXO6 ALOX15B DNAJB1 INPP1 B3GNT3 RDH5 CYP27B1 CCNB1 BAIAP3 SSX2B NCK1 PHKG2 CRTC2 RPA4 CCS CPT1C PGAM2 LIN37 ALDH1B1 ATF6B ENOSF1 PLA2G4C SETMAR PPT2 CS TSLP COX6C PDE6A ATXN2L EPO GBA3 HSPA1L GLS CXCL5 CHRM1 GTF2F1 FLT3LG MYL7 CDK2 CARNS1 SUV39H1 SDS RPL10L B3GNT6 NNMT VEGFB EFNA3 RRAS IFNL2 EPN1 IL2 BBC3 ACAP1 CXCL2 H3C11 NECTIN4 SLC6A3 PFN3 HLA-F CAPZA3 B4GALNT1 RPL36A-HNRNPH2 DNAH11 ADH1B UBQLN2 A3GALT2 H3-3B GNG8 MT-CO3 H3-3A CSNK2B ARF5 RDH13 COL6A6 PKLR AKT2 SLC2A4 TNXB UGT1A10 ERCC2 HSPA1A LTA AGAP6 EHD2 SERPINE1 CUL7 PABPC4L RAD23A IL3 ATP5MC1 CXCL16 CYP11B2 UBXN1 CYP2C8 DNAH14 ADCY4 TUBB4A GPAM SNX32 RIN1 CYP11A1 PFN4 ADH4 ARRB2 MRPL11 MT-ND2 ALDH3B1 NECTIN2 SPHK2 IL23A UBE2NL ARHGEF1 CHMP2A STAT2 FAU RPL17 ACP5 CKS1B H3C13 POLA2 GNG3 PPP1R3E POC1B-GALNT4 NTF4 FUT3 SPR PRDM7 ITGAD DMP1 EGR2 PPP2R5B GPX4 CCL25 IL5 NUDT16 TKTL2 HDDC3 ITGB7 PLA2G5 PABPC5 CCL19 DAXX DNM2 GADD45A IL13 PSMC4 LBP H3C7 MT-CO1 LDHAL6A CXCL9 ATG2A NCKAP1L IMPDH1 COLGALT1 FGF17 DLL3 PAFAH1B3 IFNL3 FKRP EHD1 NFATC4 DGAT1 CCL16 ACTN4 PRXL2B PRKACB UQCR11 PPP1R3F GPX6 LTBR ELANE PSMA8 DCTPP1 RASGRP2 CD19 LAMTOR4 PNLIP ATP5MC2

Column: mmc2.xlsx-Neoave_-also_absent-also_absent_in_Neoaves
Caption: Table S1
Genes (104): SERBP1 KPTN PDK2 HSPA6 PRKN RPRM ABCD2 TIMM50 ABCE1 LGALS4 ABCC11 LGALS12 ABCC2 DAND5 LGALS7 FOXH1 OPTN P2RX6 ABCB5 DDAH2 QPCTL EIF4EBP2 IGSF1 UCP1 PDHA2 PER1 ABCC6 SLC39A1 LPCAT4 INCA1 SLC25A5 PLAUR ASCL4 SLC7A10 PDHA1 MLYCD BGN BCKDK P2RX2 NLRP1 FGF4 DDI2 SLC38A5 VANGL2 ABCG1 PPP1R1A NPHS1 UCP2 P2RY6 SLC7A7 NLRP4 PPP1R15A PLGRKT ATF5 PLIN4 SLC25A11 SLC25A6 IGF2BP1 RHBG AVPR2 HAS1 TGFBR3L SHARPIN PGD RETN PRMT2 SDHAF1 RPS6KA4 DDI1 IGFBP6 SLC1A4 ABCC3 ASCL1 ASCL5 TGFB1I1 PGP NUDT14 PRMT6 KIRREL2 ABCC12 NLRP2 SLC1A5 ABCB4 P2RX1 P2RX4 SCAMP3 P2RX7 GDF15 P2RX3 SLC43A1 OTUB1 GCKR ITLN1 CDKL3 NLRP6 RBCK1 IGFBPL1 SLC7A8 NUDT22 FOXA3 PLIN5 RNF31 ASCL2 NLRP5

Column: mmc2.xlsx-Neoave_-high_rates_of_absence-Orfactory_KEGG_04740
Caption: Table S1
Genes (341): OR7C1 OR8S1 OR7G1 OR6C4 OR5I1 OR2C1 OR10P1 OR5B21 OR2AG2 OR6N1 OR4K17 OR56B4 OR2G6 OR10S1 OR11L1 OR4F16 OR1A1 OR1I1 OR4C5 OR13C4 OR51I2 OR52N4 OR13J1 CALM3 OR2W3 OR1C1 OR11H2 OR1L1 OR51S1 OR2T2 OR8B8 OR13D1 OR10V1 OR9I1 OR5D14 OR52I1 OR4D11 OR4C6 OR51B2 OR2T5 OR6X1 OR12D3 OR1A2 OR6C74 OR10G7 OR7C2 OR6Y1 OR2A5 OR52R1 OR4F5 OR9K2 OR6T1 OR8B4 OR2B2 OR6F1 OR51B4 OR1L6 OR52H1 OR51B5 OR2K2 OR52E5 OR6C6 OR11H12 OR10G3 OR8U1 OR2L5 OR2T4 OR51B6 OR2M7 OR5F1 OR52M1 OR4K3 OR2H1 OR6C76 OR51Q1 OR2F2 OR6P1 OR52J3 OR4F3 OR5P3 OR1S1 OR2D3 OR2T6 OR2M3 OR52E4 OR3A3 OR1M1 PDE1B OR8D4 CALML5 OR2T3 OR4C13 OR2T12 OR8A1 OR7G2 OR4C45 OR2T29 OR5B17 OR5B3 OR51F2 OR10A5 OR10W1 OR13C8 OR51M1 OR2T34 OR4K2 OR5M8 OR11A1 OR4N2 OR52E8 OR4K13 OR1L3 OR7D2 OR13A1 OR10Q1 OR2L13 OR5T3 OR5W2 OR6V1 OR2AK2 OR5C1 OR2L8 ARRB2 OR56B1 OR52E6 OR10T2 OR4D6 OR10AD1 OR52N2 OR4N5 OR2T7 OR4B1 OR5L1 OR8J1 OR2T11 OR52K2 OR10AG1 OR4A15 OR5M1 OR52E2 OR10H3 OR2T33 OR51E1 OR13G1 OR10G6 OR5D18 OR2L2 OR8B12 OR10AC1 OR2AJ1 OR1J1 OR5T2 OR9Q1 OR1B1 OR5AS1 OR4X1 OR4D1 OR4M2 OR4K1 OR6N2 OR51T1 OR2B11 OR8K3 OR6M1 OR4X2 OR51A4 OR4K14 OR13C5 OR2Y1 OR5M9 OR4A47 OR2T35 OR1S2 OR4D9 OR51L1 OR5AR1 OR6K3 OR11H4 OR9G1 OR4E2 OR1Q1 OR8D1 OR2B6 OR2T10 OR6C65 OR1J2 OR6K6 OR2F1 OR2T1 OR5T1 OR51V1 OR2J1 OR8K5 OR4A5 OR10X1 ADCY3 OR8D2 OR2L3 OR2V2 OR4D5 OR2A12 OR13C9 OR2D2 OR7A17 OR52B4 OR5J2 OR52N5 OR4C11 OR6S1 OR9A4 OR10A3 OR1N2 OR1L8 OR51G2 OR5AP2 OR2AG1 OR12D1 OR8H2 OR52W1 OR4C15 CALML6 OR10A7 OR9Q2 OR4P4 OR10A4 OR52N1 OR4E1 OR5M11 OR1G1 OR8G5 GUCY2D OR2AE1 OR4A16 OR4K15 OR4M1 OR6C70 OR2M5 OR13H1 OR8B2 OR6C1 OR2G2 OR5M3 OR10R2 OR2V1 OR6K2 OR10A2 OR51D1 OR8B3 OR2A42 OR2T27 PRKACA OR52E1 OR4D10 OR2Z1 OR52B6 OR10K2 OR5D16 OR6C75 OR8H3 OR4S1 OR10A6 OR10J4 OR8U3 OR5B12 OR1E1 OR13C2 OR51I1 OR2G3 OR5P2 OR52L1 OR11G2 OR8I2 OR10D3 OR4C3 PRKACB OR2S2 OR2C3 OR7D4 OR2AT4 OR4L1 OR2B3 OR52D1 OR2A25 OR4K5 OR10G9 OR5AU1 OR11H1 OR2A2 OR8H1 OR10Z1 OR2M4 OR1N1 OR4F15 OR2W1 OR1K1 OR2A4 OR1L4 OR52I2 OR4C12 OR1J4 OR2M2 OR5M10 OR1E2 OR8G1 OR2A14 OR10G2 OR10G4 OR10J5 OR5L2 OR4S2 OR3A1 OR8J3 OR4D2 OR52A5 OR8K1 OR13C3 OR51G1 OR52B2 OR7A5 OR5AK2 OR4C46 OR5D13 CNGA4 OR1D5 OR4F17 OR3A2 OR6B1 OR10H1 OR6C3 OR10K1 OR7G3 OR51A2 OR10H4 OR51F1 OR9A2 OR9G4 OR4C16 OR10J1 OR4F6 OR11H6 OR51A7

Column: mmc2.xlsx-Neoave_-high_rates_of_absence-Antigen_presentation_KEGG_04612
Caption: Table S1
Genes (31): KIR2DL3 HLA-A KIR2DS4 KIR2DL1 HLA-DRB1 TAPBP HLA-C HLA-E HLA-DRB5 HLA-DMB HLA-B PSME2 KIR2DL4 KIR3DL1 HSPA1L PSME1 HSPA1A HLA-DMA KIR3DL3 HLA-DQA2 HLA-DOB HSPA1B KIR3DL2 TNF HLA-DRA TAP1 HLA-G HLA-DPA1 HLA-DPB1 HLA-DOA HLA-F
